Paper: PMC5640901 (part 2 of 3)
Source: Rummagene, which extracts columns of genes from supplementary tables. Genes are given as human symbols even where the study used another organism, and not in the table's order.

Column: 13148_2017_414_MOESM2_ESM.xlsx-Table_E8-Unnamed_10
Caption: 7.5 years. When adjusted for cell counts (eosinophils and neutrophils grouped together as granulocytes), 30**2**  Supplementary EWAS Tables E. (XLSX 2170 kb)
Genes (246): ABAT ABCA3 ACP4 ADAMTS16 ADCY3 ADGRL3 AKAP1 ALOX15 ALYREF ANK2 ANKH ANKRD11 ANKS1B AP1M2 AP2A2 ASPM ATPAF2 BARHL1 BCAR3 BRD4 CALHM3 CCL18 CCL5 CCSER2 CDKL4 CECR2 CEL CFAP45 CFAP58 CHAF1A CHN2 CHRNA7 CHST11 CHSY1 CILP2 COL23A1 COL4A2 COL9A3 COMMD4 COPS4 CPXM2 CRAMP1 CSNK2A2 CUL5 CYB5B DAPK2 DERA DICER1 DLK1 DNAH2 DPPA3 DPYSL4 ECI1 EFCAB14 EHD1 ELANE ELSPBP1 EPS15L1 EPX ERAL1 ESPN ESPNL EXD3 EXOC4 FAM117A FAM180B FAM184B FAM20B FAM53B FCER2 FCGBP FLOT1 FNIP2 FOXN3 FREM2 FREM3 FSTL3 FZD8 GABARAPL2 GALNT14 GAS7 GCSAML GIMAP8 GLIS1 GLMP GMEB2 GNG2 GPR88 GRK5 GUCY2D HCRTR1 HECW2 HIVEP2 HMGXB3 HSPG2 HTT IFT140 IGFBP2 IGFN1 IL17RA IL22RA1 INSM2 ISL1 KIAA0513 KIAA0753 KIAA0825 KIF7 KLF16 KMT2A KNDC1 KRABD2 KRT6B LASP1 LIPE LMAN2 LMO4 LONP1 LPCAT3 LPIN1 LPIN2 LRP5 LRRC69 MACO1 MACROH2A2 MAP6D1 MCPH1 MCU MEFV MMP19 MRPL45 MSMP MTHFD1L MYORG NACC2 NCMAP NECAB2 NGF NOP14 NOTCH1 NR0B2 NUCB1 NUMA1 NXPH1 OPTC OSCP1 OTUD6B OVOL1 PALD1 PARP12 PATJ PCYT1A PDE6H PDHA2 PDLIM1 PDZRN4 PEAK1 PFKFB4 PHACTR1 PIK3CD PLCD3 PLGRKT POTEH PPP1R3E PRDM8 PRG2 PRM2 PTK6 PTPRZ1 RANGAP1 RB1 RBL2 RFC3 RFLNB RGS16 RIMOC1 RMDN3 ROPN1L RUVBL2 SCAP SCARA5 SCLY SEL1L3 SFSWAP SH3RF1 SIGLEC8 SIK2 SLC25A52 SLC7A1 SLC8A2 SLC9A3 SLITRK1 SLX4 SMC1B SMIM11 SMYD2 SOX10 SPSB4 SSU72 STARD6 STX12 STX18 SUSD6 SYNGAP1 TADA2B TAF11 TAF4 TBC1D16 TBX15 TGFB1 THNSL2 TIPE3 TLDC2 TMEM181 TMEM222 TMOD3 TMPRSS12 TMPRSS9 TNFRSF13B TRERF1 TRIM26 TRIO TRMT44 TRPM2 TRPM4 TRRAP TSGA10IP TTC38 TUBGCP2 UNC5B UQCR11 WBP2NL WFDC5 YEATS4 ZC3H11A ZFP57 ZFPM1 ZFR ZFYVE21 ZIC1 ZNF404 ZNF528 ZNF689 ZNF777 ZNF800 ZNF862 ZNRF4

Column: 13148_2017_414_MOESM2_ESM.xlsx-Table_E9-Unnamed_10
Caption: 7.5 years. When adjusted for cell counts (eosinophils and neutrophils grouped together as granulocytes), 30**2**  Supplementary EWAS Tables E. (XLSX 2170 kb)
Genes (190): ABAT ABCA3 ADAMTS16 ADCY3 ADGRL3 ALOX15 ALYREF ANK2 ANKH ANKRD11 AP1M2 AP2A2 ASPM ATPAF2 BARHL1 BARX1 BARX2 BCAR3 BRD4 CALHM3 CBR4 CCSER2 CDKL4 CECR2 CHAF1A CHRNA7 CHST11 CILP2 COL23A1 COL4A2 COL9A3 COMMD4 COPS4 CPXM2 CRAMP1 CUL5 CYB5B DCPS DICER1 DLK1 DPYSL4 EFCAB14 ELANE EPS15L1 ERAL1 ESPN ESPNL FAM117A FAM184B FAM53B FBN1 FCER2 FCGBP FLOT1 FNIP2 FOXK1 FOXN3 FREM2 FREM3 FSTL3 GABARAPL2 GALNT14 GAS7 GCSAML GLMP GMEB2 GPR88 GRK5 HCRTR1 HECW2 HIVEP2 HMGXB3 IGFN1 IL17RA IL22RA1 INSM2 JAKMIP3 JAML KANSL1 KIAA0513 KIAA0753 KIAA0825 KIF7 KMT2A KNDC1 KRABD2 KRT6B LASP1 LMAN2 LONP1 LPIN1 LPIN2 LRP5 LRRC69 MACO1 MACROH2A2 MCPH1 MMP19 MSMP MTCL3 MVB12B MYORG NACC2 NCMAP NGF NUCB1 NUMA1 OPTC OTUD6B OVOL1 PALD1 PARP12 PDHA2 PDLIM1 PDZRN4 PEAK1 PFKFB4 PHACTR1 PIK3CD PLCD3 PNLIPRP1 POTEH PPP1R3E PRDM8 PRM2 PRR30 PTK6 PTPRZ1 R3HDM2 RANGAP1 RARS1 RB1 RFLNB RGS16 RIMOC1 ROPN1L RUVBL2 SCARA5 SGMS1 SH3RF1 SLC25A52 SLC8A2 SLC9A3 SLIT1 SLITRK1 SMIM11 SMYD2 SOX10 SPSB4 SSTR2 SSU72 STX12 SUSD6 TADA2B TAF11 TAF4 TBC1D16 TGFB1 THNSL2 TIPE3 TLDC2 TLL2 TMEM181 TMPRSS12 TMPRSS9 TNFRSF13B TRIM26 TRIO TRPM2 TRRAP TSGA10IP TTC38 TUB TUBGCP2 UNC5B UQCR11 WBP2NL WFDC5 YEATS4 ZC3H11A ZFP57 ZFPM1 ZFR ZFYVE21 ZIC1 ZNF100 ZNF404 ZNF528 ZNF783 ZNRF4

Column: 13148_2017_414_MOESM2_ESM.xlsx-Table_E10-Unnamed_10
Caption: 7.5 years. When adjusted for cell counts (eosinophils and neutrophils grouped together as granulocytes), 30**2**  Supplementary EWAS Tables E. (XLSX 2170 kb)
Genes (315): A2M ABCA3 ABCD2 ABO ADISSP AEN AHDC1 AK2 ALKBH5 AMN ANKRD22 ANXA5 AP1M2 APPL1 ARHGEF10 ARHGEF17 ARHGEF28 ASCC1 ASCL1 ATAT1 ATP6V1F ATPAF2 AVPI1 BAG3 BAIAP2L1 BEND3 BIK BRPF3 BSX C1QTNF8 CA13 CACNG8 CALHM3 CAPZB CCDC27 CCDC88C CCKBR CCT2 CCT5 CD81 CEP70 CHD1 CHIT1 CHST12 CIAO3 CIITA CLDN15 CLIC4 CLIP3 CMTM8 CNIH3 COG3 COL1A1 COMMD4 COQ3 CORO1A CPLX1 CPLX2 CPXM2 CRADD CREB3L1 CRIM1 CRYBG3 CSNK1G2 CSPG5 CTSG CTSW CYP26B1 DACT3 DAP DAPK2 DGKE DHH DICER1 DLL1 DNAAF5 DNAH17 DOCK2 DOCK6 DPF2 DPPA3 DPYSL2 DRC1 DRD4 DYNC1LI1 DYNLT1 EFHD1 EGFL8 EHD1 EIF3H EIF3M ELL2 ENTPD7 EPX ERCC4 ETV6 EVL FAM234A FAM43B FAM50B FAM53B FARP2 FBRSL1 FBXO27 FGF17 FNBP1 FNIP2 FOXJ1 FRMD4A FRMD4B FSTL3 GABARAPL2 GK5 GMCL1 GOLGA4 GPC1 GPRC5C GRID1 GRIN3B GRK2 GUCA1C H2AX HCLS1 HECW2 HFE HLA-B HMX3 HOXD10 HOXD11 HOXD8 HSPA13 IFNL3 IGF2BP3 INPP5A IRX5 JMJD1C KCNG2 KCNK3 KHDC4 KIFC1 KMT2A KNTC1 KRT28 KRT73 KRTAP5-10 LASP1 LMAN2 LMTK1 LNPEP LOXL1 LPCAT2 LPCAT3 LPIN1 LPIN3 MAN2B2 MANBA MARCHF3 MAT2B MCF2L MED12L MED27 MGST2 MICB MPO MRGBP MRPL45 MRPS28 MSMP NACC2 NADSYN1 NBAS NEK5 NFE2L1 NFIB NFIX NGF NID1 NOS1 NOTCH3 NPPA NPR1 NR2F1 NTNG2 OLIG2 OPCML OR10H2 OR2A5 OVOL1 OXNAD1 PARP11 PDCD1 PDE6H PER3 PGM2L1 PLCH1 PLXNA2 PLXNB2 PPP2R2A PPP4R2 PRG2 PROSER2 PRPSAP1 PSKH1 PSORS1C1 PTGDR2 PUS7 QTGAL RAB12 RAB22A RAB5B RASA3 RB1 RBL2 RFFL RGCC RIPK4 RIT1 RLN3 RMDN3 RNASE11 RNF14 RNF150 RORA RPL11 RPL29 RPN1 RPS6KA2 RTN4R RUNX3 SAFB2 SAV1 SEC16B SELENOV SETD1A SFRP1 SH3RF1 SH3RF2 SHANK2 SHF SKI SLC22A9 SLC27A1 SLC2A8 SLC38A3 SLC6A7 SMC5 SMG9 SMUG1 SNX29 SORCS2 SPATS1 SPIRE2 SPRR1B SRF SSR1 ST3GAL2 STK38L STT3A SUCLA2 SVOP SYCE3 SYNJ2 TARM1 TENM2 TEX2 TGM3 THSD4 TIMP2 TLDC2 TMC8 TMEM52B TMEM87B TMEM9 TNN TNXB TPP1 TRAPPC12 TREM2 TRERF1 TRIM15 TRIM26 TRIM27 TRIM31 TRPM8 TSGA13 TSKS TTLL13 TUBGCP2 TXNDC11 TXNDC8 UNC5D USH2A USP48 USP50 UVRAG VAC14 VAT1L VPS72 VSX2 WIPF1 XRCC1 YEATS4 ZC3H12D ZCCHC14 ZCCHC3 ZFPM1 ZFYVE1 ZNF148 ZNF467 ZNF492 ZNF556 ZNF594 ZNF701 ZNF827 ZNF862

Column: 13148_2017_414_MOESM2_ESM.xlsx-Table_E11-Unnamed_10
Caption: 7.5 years. When adjusted for cell counts (eosinophils and neutrophils grouped together as granulocytes), 30**2**  Supplementary EWAS Tables E. (XLSX 2170 kb)
Genes (316): A2M ABCA3 ABCD2 ABHD17C ABO ACBD6 ADISSP AHDC1 ALKBH5 ANKRD22 ANXA5 APPBP2 APPL1 ARHGEF10 ARHGEF17 ARHGEF28 ASCC1 ASCL1 ATAT1 ATOSA ATP6V1F ATP9A ATPAF2 BAG3 BAIAP2L1 BEND3 BIK BIN3 BMF BRPF3 BSX C19orf25 C1QTNF8 CA13 CACNG8 CCDC27 CCKBR CCT2 CCT5 CD81 CEP70 CEP97 CHD1 CHIT1 CHST12 CIAO3 CIITA CLDN15 CLIC4 CLIP3 CMTM8 CNIH3 COL1A1 COMMD4 COQ3 CORO1A CPLX1 CPLX2 CRADD CRIM1 CRYBA4 CRYBG3 CSNK1G2 CSPG5 CTBS CTSW DACT3 DAP DAPK2 DDX56 DGKE DHH DICER1 DLGAP3 DLL1 DNAAF5 DNAH17 DNER DOCK2 DOCK6 DPF2 DPPA3 DPYSL2 DRC1 DRD4 DYNLT1 EBF3 EFHD1 EGFL8 EHD1 EIF3H EIF3M ELL2 EN1 ENTPD7 EPX ERCC4 ETV6 EVL FAM234A FAM43B FAM50B FBRSL1 FBXO27 FGF17 FNBP1 FNIP2 FRMD4A FSTL3 FUCA2 GABARAPL2 GALNT9 GK5 GMCL1 GOLGA4 GPC1 GPR161 GRID1 GRIN3B GRK2 GUCA1C H2AX HECW2 HLA-B HMX3 HOXB8 HOXD10 HOXD11 HOXD8 HSPA13 IFNL3 IGF2BP3 IMMP2L INPP5A IRX4 IRX5 JMJD1C KCNG2 KCNK3 KHDC4 KIAA1549L KIFBP KIFC1 KMT2A KNTC1 KRT73 KRTAP5-10 LASP1 LMAN2 LMTK1 LNPEP LOXL1 LPCAT2 LPCAT3 LPIN1 LPIN3 MAP4K2 MARCHF3 MAT2B MCF2L MED27 MGST2 MKRN2 MLYCD MMP17 MPO MRGBP MRPL45 MRPS28 MSMP MTHFD1 NADSYN1 NBAS NCR2 NDUFS8 NFE2L1 NGF NID1 NOS1 NOTCH3 NOTCH4 NPPA NPR1 NR2F1 NTNG2 NUBPL OPCML OR10H2 OR2A5 OVOL1 OXNAD1 PBX1 PDCD1 PDE6H PER3 PGM2L1 PLCH1 PLXNA2 PLXNB2 PPFIA3 PPP2R2A PPP4R2 PRB3 PREP PRG2 PROSER2 PSKH1 PTGDR2 PUS7 QTGAL RAB12 RAB22A RAB5B RB1 RBL2 RBX1 RIPK4 RIT1 RLN3 RMDN3 RNASE11 RORA RPL11 RPL37A RPN1 RPS6KA2 RSL24D1 RTN4R SAFB2 SAV1 SEC16B SELENOV SELP SETD1A SFRP1 SH3RF2 SHANK2 SHISA3 SKI SLC22A9 SLC25A18 SLC27A1 SLC38A3 SLC38A8 SMC5 SMG9 SMUG1 SNX29 SOX13 SPATS1 SPINK2 SPIRE2 SPRR1B SRF SSR1 ST3GAL2 STK38L STT3A SUCLA2 SVOP SYCE3 SYNJ2 SYPL2 TARM1 TBX4 TENM2 TEX2 TGM3 TIMP2 TLDC2 TMC8 TMEM52B TMEM59L TMEM63A TMEM9 TNN TPP1 TRAPPC12 TREM2 TRERF1 TRIM15 TRIM26 TRIM27 TRIM31 TRIM50 TRPM2 TRPM8 TSKS TTLL13 TUBGCP2 TWF1 TXNDC11 TXNDC8 UBAP2 UNC5D USH2A USP2 USP50 UVRAG VAC14 VAT1L VPS72 VSX2 WIPF1 XRCC1 YEATS4 ZC3H12D ZCCHC14 ZCCHC3 ZFPM1 ZNF148 ZNF467 ZNF556 ZNF594 ZNF701 ZNF862

Column: 13148_2017_414_MOESM2_ESM.xlsx-Table_E12-Unnamed_10
Caption: 7.5 years. When adjusted for cell counts (eosinophils and neutrophils grouped together as granulocytes), 30**2**  Supplementary EWAS Tables E. (XLSX 2170 kb)
Genes (263): A2M ABCA3 ABCD2 ACBD6 AGPAT4 AHDC1 ALKBH5 ANKH ANXA5 APPL1 ARHGEF10 ARHGEF17 ARHGEF28 ARMC2 ARPC3 ATF6 ATF7IP ATOH7 ATOSA ATP6V1F ATP9A BAG3 BAIAP2L1 BEND3 BIK BRPF3 BSX C19orf25 C1QTNF8 CA13 CACNG8 CALHM3 CCDC27 CCKBR CCNF CCT2 CCT5 CD1D CD81 CEP70 CEP97 CHD1 CHIT1 CHST12 CLIP3 CMTM8 COL1A1 CORO1A CPLX1 CPLX2 CRADD CRIM1 CRTAC1 CRYBG3 CSPG5 CTBS CYP26B1 DACT3 DGKE DHH DNAAF5 DNAH17 DNER DOCK2 DOCK6 DPF2 DPYSL2 DRC1 DRD4 DYNC1LI1 DYNLT1 E2F4 EFHD1 EHD1 ENTPD7 ERCC4 ETV6 EXO5 FAM234A FAM43B FARSB FBRSL1 FBXO27 FGF17 FGFBP1 FNBP1 FOXJ1 FRMD4A FSTL3 GABARAPL2 GALNS GALNT9 GATA4 GK5 GMCL1 GOLGA4 GRID1 GRIN3B GRK2 GUCA1C GZF1 H2AX HARS1 HCK HELT HLA-B HMX3 HOXD10 HOXD11 HOXD8 HSPA13 IFNL3 IGF2BP3 IMMP2L INPP5A IRX5 KCNG2 KHDC4 KIFBP KIFC1 KLF12 KMT2A KNTC1 KRT73 KRTAP5-10 LAP3 LASP1 LMBRD1 LMNTD2 LMTK1 LNPEP LOXL1 LPIN3 LRMDA MAFB MAGOHB MAP4K2 MARCHF3 MAT2B MCF2L MED27 MGST2 MKRN2 MLYCD MRGBP MRPL45 MTHFD1 NBAS NCLN NCMAP NCR2 NDUFS8 NFE2L1 NFIB NGF NID1 NOS1 NOTCH3 NOTCH4 NPPA NR2F1 NR2F2 NRN1 NTAN1 NTNG2 OR10H2 OR2A5 OVOL1 PCSK9 PDCD1 PDE6A PDXK PER3 PGM2L1 PLXNA2 PLXNB2 PPP2R2A PPP4R2 PRB3 PROSER2 PRPSAP1 PSKH1 PUS7 QTGAL RAB12 RAB5B RASA3 RIPK4 RIT1 RMDN3 RNF150 ROBO1 RORA RPL11 RSL24D1 RTN4R SAV1 SELENOV SELP SETD1A SFRP1 SH3RF2 SHANK2 SHF SKAP2 SLC22A9 SLC27A1 SLC38A3 SLC38A8 SLC5A5 SMC5 SMG9 SMUG1 SOX13 SPATS1 SPINK2 SPIRE2 SPRR1B SSR1 STT3A SUCLA2 SVOP SYCE3 SYNJ2 SYPL2 TBX4 TENM4 TMC8 TMEM59L TMEM87B TMEM9 TNN TPP1 TRAPPC12 TRIM26 TRIM27 TRIM31 TRPM8 TSKS TTLL13 TUBGCP2 TWF1 UBAP2 UNC5D USH2A USP50 UST UVRAG UVSSA VAC14 VAT1L VPS72 VSX2 YEATS4 ZBTB32 ZCCHC14 ZNF148 ZNF467 ZNF500 ZNF556 ZNF594 ZNF701 ZSCAN25

Column: 13148_2017_414_MOESM2_ESM.xlsx-Table_E13-Unnamed_10
Caption: 7.5 years. When adjusted for cell counts (eosinophils and neutrophils grouped together as granulocytes), 30**2**  Supplementary EWAS Tables E. (XLSX 2170 kb)
Genes (353): AACS ABAT ABHD10 ADAP1 ADCY4 ADHFE1 ADISSP ADORA2B AK8 ANKRD13B AP5Z1 AQP1 AREL1 ARFGEF3 ARID3A ASB2 ASCC1 ASPSCR1 ATG14 ATP6V0E1 ATPAF2 AVPI1 B3GNT8 B9D1 BAG2 BAHCC1 BCAT1 BHLHE40 BIK BIN3 BRPF3 C6orf132 CABCOCO1 CACNA1S CACUL1 CASQ2 CBFA2T3 CCDC141 CCDC150 CCDC27 CCDC57 CCT5 CDCA5 CDH13 CDH23 CDH4 CEBPB CEL CENPT CFAP45 CFAP92 CFL1 CHD7 CHIT1 CHN2 CHRM1 CHST11 CHST14 CHSY1 CLC CLDN15 CLIC4 CLIP3 COG3 COL4A2 COXFA4L2 CPLX2 CPM CPSF4L CRABP2 CRAMP1 CREB5 CS CSMD2 CSPG5 CTNND2 CUL3 CYFIP1 DAP DAPK2 DAPP1 DEFA4 DENND2D DENND5A DICER1 DIP2C DNAH17 DNAH2 DOT1L DPPA3 DPYSL2 EAF1 EBF1 EBF3 EEIG2 EFCAB14 EHD1 EIF3M EIF4EBP1 ELL2 EPX ERI3 EVL EXD3 FAHD2B FAM180B FAM20B FAM216B FAM228A FAM53B FBXO2 FER1L6 FGD5 FNDC3A FNIP2 FOXI2 FOXJ3 FOXK2 FTL FUCA1 GADD45G GAK GALNT9 GARRE1 GAS7 GFPT2 GIPR GJA4 GPC1 GPI GPR176 GRIN3B GUCA2A GUSB H4C3 HCLS1 HEXA HK2 HS6ST3 HSD17B4 HTR1F HTT IFTAP IGF1R IL13 IL33R ING5 INPP5A IRX1 ITPR3 JARID2 KAT6B KATNAL2 KCNK2 KCNT2 KDM4B KIAA1549L KIRREL1 KLF16 KLHL21 KNDC1 KRT73 KRT83 KRTAP19-5 KRTAP5-10 LIN28A LIPE LMAN2 LONP1 LOXL1 LPCAT2 LPCAT3 LPIN1 LRPAP1 LSM14B MACROD1 MAL2 MAN2B2 MAP6D1 MARCHF3 MARCHF9 MAST3 MAT2B MBD5 MBOAT2 MC1R MCF2L2 MED12L MED13L MED27 METRNL MFSD2B MMP9 MNDA MPO MRPL45 MSMP MTCL3 MYT1L NACC2 NADK NCLN NEK5 NGFR NHLRC4 NID1 NLGN1 NOLC1 NR0B2 NTMT2 NUP205 NWD1 NYAP1 OLFM1 OR1A2 OR2H2 OXER1 PABPN1L PAQR4 PATJ PBX1 PCYT1A PDE6H PDLIM1 PDX1 PEAK1 PGM2L1 PHGR1 PLA2G15 PLCH1 PLIN5 POC1B POLR2B PPM1L PPP1R14A PPP2R2A PPP4R2 PRG2 PRKCH PROSER2 PSORS1C1 PTDSS2 PTGDR2 PTGER4 QTMAN RAB11FIP2 RAB11FIP4 RANBP9 RASSF3 RB1 RBL2 RCSD1 RFFL RGCC RGS14 RMDN3 RNF145 RNF44 RPL26 RPS19BP1 RPS6KA2 RSBN1 RTF2 S100B SAMD11 SAV1 SEC16B SELENBP1 SEMA5B SEPTIN11 SEPTIN8 SERINC5 SFSWAP SGPP2 SH3GLB1 SH3PXD2A SH3RF1 SHF SIGLEC8 SIK2 SLC17A4 SLC39A4 SLC6A5 SLC7A1 SLC8B1 SLC9A1 SLFN14 SMG9 SMYD5 SND1 SOX17 SPAG5 SPATS1 SPINK2 SRGAP1 ST14 ST3GAL2 STK17A STK38L STUM SUSD6 SYNGAP1 SYNJ2 SYT6 TADA2B TBCD TEX2 THSD4 TICAM1 TIGD2 TIMP2 TLDC2 TMEM181 TMEM243 TMOD3 TMTC1 TNN TNXB TOMM34 TONSL TOR3A TPCN2 TPP2 TRERF1 TRIB1 TRIM15 TRIM50 TRPM4 TRPM8 TRPS1 TSGA10IP TTLL6 TUBGCP2 UVRAG VPS26C VWCE WDFY1 WDR88 WNT1 WNT7B YDJC ZBTB48 ZC3H11A ZC3H12D ZFPM1 ZNF236 ZNF48 ZNF492 ZNF513 ZNF701 ZNF827 ZNF862 ZNRF2

Column: 13148_2017_414_MOESM2_ESM.xlsx-Table_E14-Unnamed_10
Caption: 7.5 years. When adjusted for cell counts (eosinophils and neutrophils grouped together as granulocytes), 30**2**  Supplementary EWAS Tables E. (XLSX 2170 kb)
Genes (385): AACS ADAP1 ADCY4 ADISSP ADORA2B AHDC1 AK8 ANKRD13B AQP1 AREL1 ARFGEF3 ARG1 ARHGAP22 ARID3A ASB2 ASCC1 ASPSCR1 ATG14 ATP6V0E1 ATPAF2 AVPI1 B9D1 BAG2 BCAT1 BHLHE40 BIK BIN3 BNIP3 BRPF3 C6orf132 CABCOCO1 CACNA1S CAPZA2 CASQ2 CBFA2T3 CCDC141 CCDC27 CCDC57 CCT5 CDCA5 CDH13 CDH23 CEBPB CEL CENPT CFAP45 CFAP92 CFL1 CHD7 CHIT1 CHN2 CHRM1 CHST11 CHST14 CHSY1 CLC CLDN15 CLIC4 CLIP3 COG3 COL4A2 COXFA4L2 CPLX2 CPM CPSF4L CRABP2 CRAMP1 CREB5 CS CSMD2 CSPG5 CTNND2 CUL3 CYFIP1 DAP DAPK2 DAPP1 DEFA4 DENND2D DENND5A DHRS4L2 DHRS7C DICER1 DIP2C DNAH17 DOT1L DPPA3 DPYSL2 DPYSL3 DRC1 EAF1 EBF1 EBF3 EEIG2 EFCAB14 EHD1 EIF3M EIF4EBP1 ELL2 EPX ERCC4 ERI3 EVL EXD3 FAHD2B FAM180B FAM216B FAM228A FAM53B FBXO2 FER1L6 FGD5 FGF19 FN3KRP FNDC3A FNIP2 FOXI2 FOXJ3 FOXK2 FRMD4A FTL FUCA1 GADD45G GAK GALNT9 GARRE1 GAS7 GATA4 GFPT2 GIPR GJA4 GNG2 GPC1 GPR176 GRIN3B GUCA1C GUCA2A GUSB H4C3 HCLS1 HEATR5B HELLS HEXA HIF1AN HK2 HORMAD2 HS6ST3 HTR1F HTT IFTAP IGF1R IL13 IL18 IL33R ING5 INPP5A IRX1 ITK ITPR3 JARID2 KAT6B KATNAL2 KCNK2 KCNT2 KDM4B KIAA1549L KIRREL1 KLF16 KLHL21 KLHL23 KNDC1 KRT73 KRTAP19-5 KRTAP5-10 LAPTM4A LIN28A LIPE LMAN2 LMX1A LONP1 LOXL1 LPCAT2 LPCAT3 LPIN1 LRPAP1 LSM14B MACROD1 MAL2 MAN2B2 MAP6D1 MARCHF3 MARCHF9 MAST3 MAT2B MBOAT2 MC1R MCF2L2 MED12L MED13L MED27 MEF2D METRNL MFSD2B MICAL2 MMP9 MNDA MPO MRPL45 MSMP MTCL3 MUC5B MYT1L NACC2 NAP1L4 NCK1 NCMAP NEK5 NGFR NHLRC4 NID1 NLGN1 NMI NOLC1 NOTCH4 NR0B2 NTMT2 NUP205 NWD1 OCA2 OCSTAMP OLFM1 OR12D2 OR1A2 OR2H2 OXER1 PABPN1L PAQR4 PAQR8 PARD3 PATJ PATL1 PBX1 PCYT1A PDE6H PDLIM1 PDX1 PEAK1 PGM2L1 PHGR1 PLA2G15 PLCH1 PLIN5 PLXNC1 POC1B POLR2B PPM1L PPP1R14A PPP2R2A PPP4R2 PREP PRG2 PRKCH PRKCQ PROSER2 PSKH1 PSORS1C1 PTDSS2 PTGDR2 QTMAN RAB11FIP2 RAB11FIP4 RANBP9 RASSF3 RB1 RBL2 RFC1 RFFL RGCC RGS14 RMDN3 RNF145 RNF44 RPL26 RPL37 RPS6KA2 RSBN1 RTF2 S100B SAMD11 SAV1 SEC16B SEC24D SEMA5B SEPTIN11 SEPTIN8 SERINC5 SFSWAP SGPP2 SH3GLB1 SH3PXD2A SH3RF1 SHF SIGLEC8 SIK2 SLC17A4 SLC25A18 SLC25A33 SLC25A42 SLC39A4 SLC7A1 SLC8B1 SLC9A1 SLFN14 SMG9 SMYD5 SND1 SPAG5 SPATS1 SPINK2 SRGAP1 ST14 ST3GAL2 ST8SIA3 STK17A STK38L STUM SULT1A1 SUSD6 SYNGAP1 SYNJ2 SYT6 TADA2B TBC1D16 TEX2 THSD4 TIGD2 TIMP2 TLDC2 TMEM132D TMEM181 TMEM243 TMEM59L TMPRSS11B TMTC1 TNN TNR TNXB TOMM34 TONSL TPP2 TREML2 TRERF1 TRIB1 TRIM15 TRIM50 TRPM4 TRPM8 TRPS1 TSGA10IP TSPAN1 TTC38 TTLL6 TUBA1A TUBGCP2 USP10 UVRAG VPS26C VWCE WDFY1 WDR88 WNT1 WNT7B ZBTB48 ZC3H11A ZFPM1 ZNF202 ZNF236 ZNF48 ZNF492 ZNF513 ZNF544 ZNF701 ZNF827 ZNF862 ZNRF2

Column: 13148_2017_414_MOESM2_ESM.xlsx-Table_E15-Unnamed_10
Caption: 7.5 years. When adjusted for cell counts (eosinophils and neutrophils grouped together as granulocytes), 30**2**  Supplementary EWAS Tables E. (XLSX 2170 kb)
Genes (183): ACOT4 ADAP1 ADORA2B AHDC1 AK8 ANKRD13B ARHGAP22 ARRDC4 ASPSCR1 ATP4B BAG2 BAHCC1 BCAT1 BIK BRPF3 CAPZA2 CCDC27 CCT5 CDCA5 CDH13 CFAP92 CHST14 CLIP3 COL4A2 CPLX2 CRAMP1 CREB5 CSMD2 CSNK1G1 CSPG5 CTNND2 CYFIP1 DENND2D DHRS4L2 DHTKD1 DIP2C EAF1 EBF1 EEIG2 EHD1 ERCC4 ERICH1 FAHD2B FAM53B FBXO2 FGD5 FN3KRP FOXI2 GADD45G GAL3ST4 GALNT9 GARRE1 GATA4 GIPR GJA4 GNA12 GNG2 GPC1 GUCA1C HIF1AN HYCC1 IFTAP IL1R1 ING5 INPP5A ITGA11 ITK ITPR3 KCNH8 KCNK2 KIRREL1 KLK14 KMT2A KNDC1 KRT73 KRTAP19-5 KRTAP5-10 LIN28A LMBRD1 LMNTD2 LOXL1 MACROD1 MAL2 MAN2B2 MARCHF9 MBOAT2 MC1R MED13L MMAA MRPL23 MSMP MTCL3 MUC21 MYT1L NAP1L4 NCMAP NLGN1 NMI NTMT2 NUAK1 NUP205 NWD1 NXN OBSL1 OCSTAMP OLFM1 OR1A2 OR2H2 OXER1 PABPN1L PARD3 PATL1 PCSK9 PDE6H PDIA6 PDLIM1 PGM2L1 PLA2G15 POC1B PPP1R14A PPP2R2A PPP4R2 PRKCQ PROSER2 PSKH1 PSORS1C1 PTDSS2 RANBP9 RCBTB1 REN RESF1 RFFL RMDN3 RPL26 RPS19BP1 RSBN1 RUFY3 S100B SAV1 SCAPER SEC16B SEMA5B SH3GLB1 SHF SLC25A18 SLC38A3 SLC6A19 SMG9 SPAG5 SPATS1 SPINK2 STK17A STK38L SYT6 TBC1D16 TBX10 TBX18 TENM4 TIGD2 TMEM181 TMEM59L TMTC1 TNN TNXB TRIB1 TRIM50 TRPM8 TSKS TTC38 TUBGCP2 UVRAG VPS26C VWA7 WDR88 WNT1 XIRP1 YEATS4 ZNF236 ZNF513 ZNF691 ZNF701 ZNF862 ZNRF2

Column: 13148_2017_414_MOESM2_ESM.xlsx-Table_E16-Unnamed_10
Caption: 7.5 years. When adjusted for cell counts (eosinophils and neutrophils grouped together as granulocytes), 30**2**  Supplementary EWAS Tables E. (XLSX 2170 kb)
Genes (241): AAR2 ADAMTS10 AFF1 AGBL1 ALCAM ALX4 ANK1 ANK3 ANKAR ANKLE2 ANKRD11 ANKRD6 ANO10 APOBEC1 APOC3 ARHGEF10L ARID3C ARNT2 ASIC2 ASPG ATF6 ATP8B3 ATP8B4 B2M BMP8A BRSK2 BTNL2 C12orf76 C1orf216 C1orf87 CACHD1 CACNA1E CALCB CALHM6 CAMP CARMIL3 CBFA2T3 CCDC146 CCDC184 CCDC85A CCNF CCSER2 CD70 CDH3 CDK2AP1 CDKL1 CEP68 CERS6 CFAP74 CHD5 CHRDL2 CRAMP1 CRYBA4 CXCR4 DAPK3 DCTN6 DEAF1 DENND5B DISP3 DNAH17 DNASE1 EGLN2 EHD4 ENHO ERICH1 ESPNL EVL FAM184B FAM228A FAM241B FAM89A FBXL7 FGD2 FGF18 FGR FIG4 FOXJ3 GALNT9 GEMIN4 GIMAP1 GOLGA3 GRID2IP GRM4 GTF3C3 H2AC25 HARS2 HDGFL1 HEATR1 HLA-DPB1 HOXC12 HPCAL4 HS6ST1 HSD17B1 HSD17B3 HSPA1L HTR1A IGF1R IGFBP6 IGHMBP2 INO80B INPP5A ITGA8 JOSD1 KCNG1 KCNJ12 KIF19 KIF3A KLF7 KLHDC1 KLHL17 KLHL29 KRT31 LAMC1 LAMP3 LENG8 LHFPL6 LIPE LMO4 LPP LYRM9 MAB21L4 MAP3K11 MASP1 MATN1 MCF2L2 MED25 METTL14 MMEL1 MRPL12 MRPS22 MTG1 MYH15 NAB2 NAPG NAXD NCAPH NDFIP1 NDUFA10 NISCH NMNAT3 NSMCE1 NUTM2A OR52B4 OSBP2 OSTC OVOL1 PARVA PAX9 PCF11 PCGF3 PDGFC PDIA4 PDZD9 PI4K2B PIM1 PLEKHA7 POLR2E POM121C POR POTEF PRKD1 PTPRCAP QTGAL RAB31 RAB3GAP1 RAI1 RASSF3 RDH16 RFLNA RHEB RHOQ RLBP1 RND2 RPH3AL RPIA RPS6KL1 SAYSD1 SCAMP5 SCAND3 SEC14L2 SGMS1 SH3PXD2A SHLD1 SKIDA1 SLC12A7 SLC16A10 SLC17A2 SLC35F6 SLC6A17 SLC8B1 SNED1 SNTB2 SNTG2 SNX29 SNX9 SRP19 SRSF3 SSU72 STIM1 STX18 SYCP2 TAMALIN TCERG1L TCF15 TCF25 TEX2 TMCC2 TMEFF2 TMEM256 TNFRSF10C TNFRSF8 TOPAZ1 TOX TRAF1 TRIM31 TRIM35 TRIM67 TSG101 TXNRD1 UBR1 UNC5D USP35 USP39 VTI1A WNT3A ZBTB26 ZC3H3 ZIC2 ZMYM1 ZNF180 ZNF19 ZNF264 ZNF287 ZNF362 ZNF467 ZNF554 ZNF624 ZNF670 ZNF710 ZNF862 ZSWIM8

Column: 13148_2017_414_MOESM2_ESM.xlsx-Table_E17-Unnamed_10
Caption: 7.5 years. When adjusted for cell counts (eosinophils and neutrophils grouped together as granulocytes), 30**2**  Supplementary EWAS Tables E. (XLSX 2170 kb)
Genes (219): ABCA9 ABHD8 ADAMTS1 ADCY9 ALCAM ANK1 ANK3 ANKAR ANKRD6 ANO10 APOBEC3D APOC3 ARHGEF10L ARID3C ARNT2 ASIC2 ATF6 ATP8B3 ATP8B4 B2M BICDL2 BTNL2 C12orf76 C1QTNF12 C1orf216 C1orf87 CACHD1 CACNA1E CALCB CALHM6 CARMIL3 CCDC146 CCDC184 CD81 CDH3 CDK2AP1 CEACAM5 CEP68 CERS6 CFAP74 CHD5 CHRDL2 CLYBL COL26A1 CPLX1 CRAMP1 CRYBA4 CYP4V2 DAB2IP DAPK3 DDRGK1 DEAF1 DIPK1C DISP3 DMXL2 DNAH17 DUS1L EGLN2 ENHO ERICH1 ESPNL EVL FAM228A FAM89A FGF18 FGR FIG4 FIGNL2 FOXJ3 FOXN1 FRRS1L GFM1 GIMAP1 GOLGA3 GTF3C3 H2AC13 H2AC25 HARS2 HCRT HDGFL1 HEATR1 HEXB HLA-DPB1 HOXC12 HPCAL4 HS6ST1 HSD17B1 HSD17B3 HTR1A IGFBP6 IGHMBP2 INAVA INPP5A IRAK1BP1 JMJD1C KCNJ12 KIF19 KIF3A KLF7 KLHDC1 KLHDC8A KLHL17 KRT31 LAMC1 LAMP3 LENG8 LMO4 MAP3K11 MASP1 MATN1 MCF2L2 MED25 METTL14 MMEL1 MRPL12 MRPS22 MTG1 MYH15 NAB2 NCAPH NDFIP1 NDUFA10 NISCH NLRP6 NMNAT3 NOTCH4 NSMCE1 NUTM2A OR52B4 OSBP2 OSTC OVOL1 PAFAH1B1 PARVA PAX9 PCGF3 PDIA4 PGPEP1 PIM1 PLEKHA7 PODN POLR2E POM121C POPDC3 POR POTEF PRDM5 PRKD1 PTGER2 PTPRCAP QTGAL RASA3 RASSF3 RDH16 RFLNA RHEB RHOQ RING1 RLBP1 RPH3AL RPS6KL1 SAYSD1 SCAMP5 SEC14L2 SEPTIN11 SGMS1 SH3PXD2A SHLD1 SKIDA1 SLC16A10 SLC17A2 SLC35F6 SLC6A17 SMC1B SNED1 SNTG2 SNX9 SOD3 SORCS2 SRSF3 STIM1 SYNE3 TARM1 TCERG1L TCF15 TCF25 TCHHL1 TENM4 TEX2 TMEFF2 TMEM229A TMEM256 TMTC1 TNFRSF8 TRAF1 TRIM31 TRIM67 TRMT44 TSG101 TXNRD1 ULK4 USP35 USP39 UTRN ZC3H3 ZFPM1 ZFYVE28 ZMIZ1 ZMYM1 ZNF264 ZNF287 ZNF362 ZNF467 ZNF624 ZNF670 ZNF700 ZNF853 ZNF862 ZSWIM8

Column: 13148_2017_414_MOESM2_ESM.xlsx-Table_E18-Unnamed_10
Caption: 7.5 years. When adjusted for cell counts (eosinophils and neutrophils grouped together as granulocytes), 30**2**  Supplementary EWAS Tables E. (XLSX 2170 kb)
Genes (197): ABHD8 ACTG2 ADAMTS10 ADAMTS7 ADCY9 AGBL1 AK1 ANK1 ANK3 ANKAR ANKLE2 ANKRD6 ANO10 APOC3 ARHGEF10L ARID3C ARNT2 ASIC2 ATF6 ATP8B3 B2M BICDL2 BTNL2 C12orf76 C1QTNF12 C1orf87 C3AR1 CACNA1E CALCB CALHM6 CAMP CARMIL3 CCDC184 CD81 CDH3 CDK2AP1 CEACAM5 CEP68 CERS6 CFAP74 CHD5 CHRDL2 CRAMP1 CRYBA4 CSMD2 CSNK1G2 DAB2IP DAPK3 DDRGK1 DEAF1 DIPK1C DMXL2 DNAH17 DUS1L EGLN2 ENHO ERICH1 ESPNL FAM228A FAM89A FGF18 FGR FOXJ3 FOXN1 FRRS1L GFM1 GOLGA3 GTF3C3 H2AC13 H2AC25 HARS2 HCRT HDGFL1 HEATR1 HLA-DPB1 HOXC12 HPCAL4 HS6ST1 HSD17B1 HSD17B3 HTR1A IGHMBP2 INAVA INPP5A IRAK1BP1 ITGA8 JMJD1C KIF19 KIF3A KIF5C KLF7 KLHDC1 KLHDC8A KLHL17 KRT31 LAMC1 LHFPL6 LMO4 MAP3K11 MATN1 MCF2L2 MED25 METTL14 MMEL1 MRPS22 MTARC1 MTG1 MYH15 NAB2 NCAPH NDFIP1 NDUFA10 NISCH NMNAT3 NOTCH4 NUTM2A OCA2 OSBP2 OSTC OVOL1 PAFAH1B1 PAX9 PCGF3 PDIA4 PIM1 POLR2E POM121C POPDC3 POTEF PRDM5 PRKD1 PTGER2 QTGAL RASA3 RASSF3 RHEB RHOQ RING1 RPH3AL RPS6KL1 S100Z SCAMP5 SCAND3 SEC14L2 SGMS1 SH3PXD2A SHLD1 SLC16A10 SLC22A2 SLC35F6 SLC6A17 SNTG2 SORCS2 SRSF3 SSU72 STAT5B STIM1 STX18 SYNE3 TAP1 TARM1 TCERG1L TCF15 TCF25 TENM4 TMEFF2 TMEM222 TMEM229A TMEM256 TMTC1 TNFRSF8 TNRC18 TRIM31 TRIM67 TRMT44 TTLL4 TXNRD1 ULK4 USP35 USP39 YPEL2 YWHAQ ZC3H3 ZFPM1 ZFYVE28 ZMIZ1 ZMYM1 ZNF287 ZNF362 ZNF467 ZNF624 ZNF670 ZNF700 ZNF710 ZNF787 ZNF862 ZSWIM8
